Gene lists read by software from the paper's tables and supplementary files (Rummagene). Names were converted to human gene symbols, whatever the organism studied; row order is not kept.

Genes (58): ABL1 AKT2 APC ARID1A ARID1B ATM ATRX BCOR BRCA2 CDKN2A CHEK2 CIC CSF1R CTNNB1 DICER1 EGFR FGFR1 FGFR3 FLT3 FOXO3 GABRA6 GSE1 HDAC2 HNF1A IDH1 JAK2 KLF4 KLK1 KMT2D LZTR1 MRE11 MSH2 MYL1 NBN NOTCH1 NOTCH2 PCDH8 PDGFRA PIK3C2G PIK3R1 PPM1D PTCH2 RAD50 RET SETD2 SMAD4 SMARCA2 SMARCA4 SMARCE1 SMO SUFU SUZ12 TCF4 TERT TP53 TSC1 TSC2 VHL
Column: NIHMS1541318-supplement-Supplementary_Table_6.xlsx-SNVs_Targeted_Sequencing-Gene
Caption: We sequenced (see methods) 82 tumors, including 1**6**  Supplementary Table 6Identified exonic non-synonymous SNVs using WES and targeted sequencing

Genes (643): AARS2 ABCA13 ABCA3 ABCB8 ABCC4 ABHD12 ABHD3 ACKR1 ACOX2 ACR ACSBG1 ACSS2 ACTN1 ACTN4 ADAMTS3 ADAMTSL1 ADCY5 ADCY9 ADGB ADORA2B ADPGK ADRB2 AFAP1L2 AFP AGAP4 AGBL2 AHNAK AHNAK2 AIDA AKR1C3 AKR1D1 AKT1 ALDH8A1 ALG8 AMBRA1 ANGPT2 ANGPT4 ANKIB1 ANKRD2 ANKRD44 ANKRD53 ANKRD55 ANKRD6 ANO4 AP1G1 AP1G2 APBB2 APLP1 ARFGAP2 ARFIP1 ARHGEF1 ARHGEF11 ARID1A ARMC3 ASIC2 ATAD3C ATG9A ATP2C2 ATP5MC2 ATP5MG ATP9B ATXN1L BAG5 BCO2 BMS1 BNC1 BRCA2 BRD1 BRD8 BRDT C10orf90 C1QTNF2 C2CD3 C6orf89 C9orf152 CACNA1S CAMK2D CAND2 CAPN3 CASP4 CATSPERQ CAVIN4 CC2D1A CC2D1B CCDC110 CCDC13 CCDC8 CCDC83 CCN2 CCSER2 CCT6A CDCP1 CDH13 CDH7 CDHR2 CDK13 CDK17 CDK18 CELSR3 CENPE CEP41 CEP83 CFAP157 CGNL1 CHCHD5 CHD7 CHD9 CHIT1 CHRNG CHTF18 CKAP5 CLBA1 CLP1 CLPB CLTA CLTCL1 CNBD1 CNTNAP4 COL16A1 COL22A1 COL3A1 COL5A1 COL6A5 COQ8B COX4I2 CPAMD8 CPM CRIP3 CRTAC1 CSDE1 CSMD1 CSMD3 CSPP1 CTNNB1 CUL7 CX3CL1 CYP27A1 CYP27C1 CYP2J2 DAO DBR1 DCAF5 DDX11 DDX18 DDX39A DHX36 DICER1 DLGAP4 DMRT1 DNAH17 DNAH3 DNAJB5 DNAJC6 DNASE1 DNLZ DOCK3 DOCK5 DOLK DPYD DQX1 DRC7 DSG1 DST DTNB DUSP15 DUSP16 DUSP4 DYNC2H1 DYSF DZIP1 E2F4 ELOVL1 EML2 ENDOU EPHA6 EPHA8 EPHB3 EPHB6 ERCC3 ERG ERGIC1 ERRFI1 F2RL3 FAM234B FAM53B FANCA FANCM FAT4 FBN1 FBXL13 FBXO40 FBXO41 FCGBP FCHO1 FCHSD2 FEN1 FES FGGY FHAD1 FHIP1A FHL3 FHOD3 FKBP7 FKTN FLI1 FLNB FOXM1 FRY FUT7 GAB3 GABRE GADD45GIP1 GAK GALNT3 GAREM1 GC GDPD2 GFOD2 GGA3 GLIS3 GMPPB GNA13 GNB3 GOLGA5 GOLGA6B GOLGB1 GPAA1 GPAM GPR132 GPR137 GPR137C GRB10 GRK5 GSDMD GZMA HCFC1 HDAC5 HEATR1 HECW1 HERC1 HHIP HIVEP3 HMGCR HNRNPUL2 HOMEZ HRG HS3ST1 HS6ST3 HSD17B4 HSP90B1 HSPA1L IFNA17 IFT70A IGFN1 IGHMBP2 IKZF3 INF2 INTS13 IPO4 IPO9 IQGAP1 IQGAP3 ITGA6 ITGB5 ITIH6 ITPRIPL1 ITSN2 KAT6B KCNH1 KCTD17 KDM4B KIF1A KIF1C KIF20B KIF26A KLC4 KLF4 KLHL38 KLHL9 KMT2C KPNA6 KRT18 KRT3 KRT33A KRT86 KRTAP9-8 KYNU LAMA3 LAMC2 LAMC3 LAMTOR1 LARGE2 LBR LDHAL6B LGSN LINS1 LLGL1 LMF2 LOXHD1 LRP12 LRP2 LRP5 LRRC69 LRRC8B LRRFIP2 LRRK1 LTBP2 LTF LUZP4 LZTR1 LZTS3 MAB21L4 MADD MAP2 MAP4 MAP4K4 MAPDA MAPKBP1 MARVELD3 MCPH1 MDFI MDGA1 MDN1 ME2 MED12 MEP1B METTL25B MFAP1 MFSD1 MICAL2 MLC1 MLXIP MLXIPL MMP1 MNMIP1 MOGAT2 MRC2 MROH7 MTF2 MUC6 MUTYH MYH1 MYH6 MYH7 MYH8 MYO15A MYO1A MYO7A MYO9A MYOCD MYOF MYPN N4BP2 NAA15 NAA16 NAALAD2 NAIF1 NAXD NCAM2 NCAPG2 NCKAP1L NCKIPSD NCOA2 NDRG3 NDST4 NDUFS2 NECTIN1 NEUROD4 NEUROG3 NFIC NHSL1 NIBAN1 NIN NLRP10 NMUR1 NOP14 NOTCH1 NPC1L1 NPC2 NPLOC4 NUCLEOLIN NUFIP1 NUP210 NYNRIN OCM OR10X1 OR1D2 OR2T29 OR52B2 OR5AN1 OR5L2 OR9Q2 OSGIN1 PAFAH1B2 PAH PATE4 PCDH1 PCDH10 PCDH17 PCDHGA4 PCDHGC4 PCNP PDHB PDIA2 PDLIM1 PGBD1 PGGT1B PHC3 PIGB PIGG PKD1 PKHD1 PKHD1L1 PKN3 PKP2 PLA2G2C PLCG1 PLG PLOD3 PLPBP PLXNB1 PLXND1 PNLIP POLE POLE2 POLK POLM POLQ POLR1A POLR2K PPARA PPHLN1 PPIP5K1 PPP1R12A PPP1R3B PRADC1 PRAG1 PRDM16 PRDX2 PREPL PREX1 PRICKLE1 PROSER1 PRRT4 PRSS37 PTPN14 PTPN5 PTPRF PTPRN2 PTPRQ PTPRT PUM2 PYGM R3HDML RAB3GAP1 RAB4B RAD23A RADIL RASAL2 RBM11 RBM20 RELN RIMBP3 RIMS2 RIN3 RNF123 ROS1 RP1L1 RPRD2 RPS6KB2 RUNDC1 RUNX2 RXYLT1 SARDH SCAF4 SCAP SCAPER SCN8A SDK1 SDK2 SDR9C7 SEC23IP SEMA7A SEPTIN9 SETD5 SHISA6 SI SIK2 SIK3 SKIC3 SLC12A1 SLC17A2 SLC18B1 SLC20A1 SLC22A15 SLC25A11 SLC25A22 SLC25A30 SLC26A4 SLC26A6 SLC27A6 SLC30A7 SLC35E2B SLC39A2 SLC46A1 SLC52A2 SLC52A3 SLF1 SLIT3 SLITRK5 SLMAP SMCR8 SMG6 SMG8 SMPDL3B SMYD2 SMYD5 SNAP91 SNRNP200 SNX29 SNX33 SPATA20 SPDYE3 SPEG SPEN SPNS2 SPOPL SPRED1 SPTBN1 SPTBN2 SRCAP SRRM2 SSR4 ST6GALNAC5 STAB2 STRC STRN SUCNR1 SUPT6H SVOPL SYNE1 SYNPO SYNPR SYT15 TADA2A TAF1L TAMALIN TANK TAP2 TBC1D1 TCAF1 TCP1 TENM1 TENM4 TET2 TFRC THBS4 TJP3 TLL1 TMC2 TMEM175 TMEM229B TMEM236 TMEM242 TMEM50A TMEM62 TMEM94 TMPRSS4 TNR TNRC6C TNXB TOGARAM1 TOP2A TOPBP1 TP53 TPR TRANK1 TRAPPC10 TRERF1 TRIM32 TRIM61 TRIM69 TRIOBP TRIP11 TRMT1 TRMT10A TRMT5 TSEN2 TSHZ1 TTC21B TTC28 TTF1 TTN TULP3 TXLNB TYRP1 U2SURP UBIAD1 UBL7 UBQLN3 UGT1A4 UNC79 UNKL URB2 USH2A USP44 VASH1 VEPH1 VIL1 VPS13B VPS37B VPS4B VSIG8 VWF WASF1 WDFY2 WDR33 WDR46 WWOX ZBTB11 ZBTB16 ZC3H7A ZCCHC4 ZDBF2 ZDHHC13 ZEB1 ZFYVE26 ZHX3 ZMYM4 ZNF142 ZNF224 ZNF280C ZNF34 ZNF407 ZNF445 ZNF485 ZNF516 ZNF605 ZNF746 ZNF853 ZNRF3 ZYG11A ZZZ3
Column: NIHMS1541318-supplement-Supplementary_Table_6.xlsx-SNVs_Exome_Sequencing-Gene
Caption: We sequenced (see methods) 82 tumors, including 1**6**  Supplementary Table 6Identified exonic non-synonymous SNVs using WES and targeted sequencing

Genes (70): AACS ACAP2 ADAMTS19 AGBL3 ANGPTL2 ANKRD18B ARFGAP2 ARL5B AS3MT BCR C21orf58 C3 CACNG7 CAPZB CBX7 CD151 COX8C EOLA2 ERCC6L2 EXOC3 FADS6 FBXO11 FN1 FRYL FSHR GLIS1 GRK7 HCFC2 HEBP1 HPSE2 IARS1 IFNAR2 IQCE ITPR3 LGALSL LIF MAPK3 MCM7 MLNR MVP NAB2 NLRP4 NOTCH2 OR4A16 PACRGL PIGZ PLXDC1 PPAN PPAN-P2RY11 PRMT6 QPRT RAB13 RASSF3 RGS1 SLC16A6 SPECC1 SRPK1 SYT5 TBX10 TEC TESK1 TGIF2-RAB5IF TLDC2 TMCO4 TMEM151B TRA2B TRAF6 TSNARE1 TSPAN2 TSPAN4
Column: NIHMS1541318-supplement-Supplementary_Table_9.xlsx-Somatic_SNVs_overlapping_promotor_regions-Gene
Caption: nine matched recurrences and analyzed allele frequencies of all detected SNVs in primary-relapse pairs (**Supplementary Table 9**)  Supplementary Table 9Full list of somatic SNVs identified in primary tumors using WGS including non-coding regions, regions overlapping promotor regions and regions overlapping putative enhancers

Genes (342): AADAT ACAP2 ACOX2 ACVR1 ADAR ADD3 ADGRL3 AFF4 AKAP13 ANK2 ANP32B AOPEP AP5M1 ARGLU1 ARHGAP31 ARL4C ARMC12 ARX ASB4 ASF1A BARHL1 BASP1 BCOR BEST2 BMP2 BOC BUD31 C12orf71 C16orf95 CACNA1S CADPS CBL CBR4 CCDC152 CCDC185 CCDC43 CCND1 CCNT2 CD83 CDC42EP4 CDH11 CDH13 CDH4 CDK15 CDK2AP1 CENPM CGNL1 CHML CHN1 CHN2 CIROZ CLASP1 CLEC19A CLEC2D CLIC1 CNOT3 COG7 COL4A1 COL4A6 CORO1C CRTC1 CRYBB3 CTBP2 CTTN CTXN3 CUL5 DACH1 DDHD1 DDX5 DIPK2B DISP3 DLX2 DMAC1 DNM1L DPYSL3 DRC2 DTNB DTWD2 DUSP22 EDNRB EFNA5 EFNB2 EMILIN3 EPB41L1 EPHA4 EQTN ERCC6L2 ERGIC3 EXT1 FAM133A FAM174C FAT1 FER1L6 FEZF1 FGD4 FGFR2 FLRT2 FOXP4 FRAT2 FUT8 FZD1 FZD5 GADD45A GAL3ST2 GAPDH GATAD2B GIGYF2 GJD2 GLI2 GLI3 GLIS3 GPER1 GRB2 GREB1 GRIK3 H2AC14 H2AC21 HAND2 HAO1 HBS1L HDGFL3 HDIP1 HMGXB4 HNRNPA3 HSD17B1 HSPB1 HTATIP2 HTR2C IER2 INTS4 IPO8 IPO9 IRF2BP2 IRX5 JADE1 JAKMIP2 JAM2 JARID2 KAT2B KCND2 KCNJ15 KCNMB2 KCTD16 KDM2B KDM4A KHDRBS3 KIAA1328 KIF2A KLF15 KLF3 KLHL7 LAPTM4A LATS2 LBR LOXL1 LPAR4 LRRC1 LUZP2 MAGI1 MAP1B MAP2K4 MAPK10 MAPK1IP1L MARCHF7 MAT2A MBOAT2 MBOAT7 ME3 MECOM MFAP2 MGST1 MKRN2OS MN1 MRPS25 MSL2 MUC6 MYADM MYCN MYH2 MYLK MYO1G MYOM2 NAA11 NAA30 NAP1L3 NAT2 NAV3 NBEAL1 NCOR2 NEDD1 NETO1 NEURL1 NHLH1 NKIRAS2 NPRL3 NR2F2 NRBP1 NRCAM NUAK2 NUP153 NXN NXT1 ODAD3 OTX1 OXSR1 PAFAH1B1 PASD1 PAX7 PBX3 PCBP2 PCDH17 PCNX1 PECR PHF14 PHF21B PIK3R1 PIP4K2A PJA2 PLA2G1B PLXDC2 POLD1 POLL PON3 POU2F1 PPM1A PPP1R15B PPP2R5E PPP3CB PPP6R3 PRDM16 PRELID2 PRIM2 PRKD3 PRPF18 PSAT1 PSMD6 PTBP1 PTK7 PTPN1 PTPRS PYDC2 PZP QRICH1 RAB11FIP2 RALGPS2 RECQL5 REXO1 RFX3 RHBDL3 RICTOR RND2 RNF38 ROR2 RPTOR RYBP SAE1 SALL4 SC5D SELPLG SEMA3A SEMA6D SERINC5 SERP2 SERTAD3 SFN SFRP2 SHROOM3 SLC44A2 SLCO1C1 SLCO2A1 SMAD6 SMIM20 SORCS3 SOS2 SOX11 SOX4 SOX5 SOX6 SOX9 SP8 SPAG16 SPATA31D1 SRPK1 SRRM3 SSBP2 STN1 STRA6 SVIL TADA2A TAFA5 TAOK1 TBC1D14 TBX2 TEAD1 TENM2 TENM3 TERB1 TESC TGIF1 TLCD5 TMCC3 TMEM132B TMEM161B TMEM47 TNKS2 TNRC6A TNS3 TOB1 TPM1 TRAF4 TRHDE TRIM8 TRIML1 TRPC7 TRPM4 TSPAN1 TTC3 UBALD2 UBE2N UGT8 USP11 UVSSA VPS26C VSNL1 WDR18 WDR45B WNT8A XPO1 XPOT XRCC5 XRN2 ZBED6 ZFAND3 ZFAT ZFYVE19 ZIC5 ZMIZ1 ZMYM2 ZNF516 ZNF532 ZNF813 ZZZ3
Column: NIHMS1541318-supplement-Supplementary_Table_9.xlsx-Somatic_SNVs_overlapping_putative_enhancers-Closest_TSS

Genes (443): ABL1 ABRAXAS1 ACD ACTL6A ACTR5 ACTR8 ALKBH1 ALKBH2 ALKBH3 AMN1 ANKRD28 ANKRD44 ANKRD52 APEX1 APEX2 APLF APTX ARID1A ARID1B ARID2 ASF1A ASF1B ATF2 ATM ATP23 ATR ATRIP ATRX ATXN3 BABAM2 BAP1 BARD1 BAZ1A BAZ1B BCAS2 BLM BRCA1 BRCA2 BRCC3 BRD7 BRIP1 BTG2 CCNA1 CCNA2 CCNB1 CCNB2 CCNB3 CCNC CCND1 CCND2 CCND3 CCNE1 CCNH CCNO CDC25A CDC25B CDC5L CDK2 CDK4 CDK7 CDKN1A CDKN2A CDKN2D CETN2 CHAF1A CHEK1 CHEK2 CHRAC1 CIB1 CLK2 CLSPN CNOT7 COPS2 COPS3 COPS4 COPS5 COPS6 COPS7A COPS7B COPS8 CRY1 CRY2 CSNK1D CSNK1E CTC1 CUL3 CUL4A CUL5 DAXX DCLRE1A DCLRE1B DCLRE1C DDB1 DDB2 DDX11 DKC1 DLGAP5 DMC1 DNA2 DNMT1 DNTT DUT EID3 ELOA ELOB ELOC EME1 EME2 ERCC1 ERCC2 ERCC3 ERCC4 ERCC5 ERCC6 ERCC8 EXO1 EYA1 EYA3 FAAP100 FAAP24 FAN1 FANCA FANCB FANCC FANCD2 FANCE FANCF FANCG FANCI FANCL FANCM FBH1 FEN1 GADD45A GADD45G GAR1 GEN1 GPS1 GTF2H1 GTF2H2 GTF2H3 GTF2H4 GTF2H5 H2AX H2AZ1 HELQ HES1 HFM1 HINFP HLTF HMGB1 HMGB2 HUS1 HUS1B IGHMBP2 INO80 INO80B INO80C INO80D INO80E IP6K3 KAT2A KAT5 LIG1 LIG3 LIG4 MAD2L2 MBD4 MCRS1 MDC1 MDM2 MDM4 MEN1 MGMT MLH1 MLH3 MMS19 MMS22L MNAT1 MPG MPLKIP MRE11 MSH2 MSH3 MSH4 MSH5 MSH6 MTOR MUS81 MUTYH MVP MYBBP1A NABP1 NABP2 NBN NCAPD2 NCAPD3 NCAPG NCAPG2 NCAPH NCAPH2 NEIL1 NEIL2 NEIL3 NFATC2IP NFRKB NHEJ1 NHP2 NOP10 NPM1 NSMCE1 NSMCE2 NSMCE3 NSMCE4A NTHL1 NUDT1 OGG1 PALB2 PARG PARP1 PARP2 PARP3 PARP4 PARPBP PAXIP1 PBRM1 PCNA PDS5A PDS5B PER1 PER2 PER3 PIAS1 PIAS2 PIAS3 PIAS4 PIF1 PINX1 PLRG1 PMS1 PMS2 PNKP POLA1 POLB POLD1 POLD2 POLD3 POLD4 POLE POLE2 POLE3 POLE4 POLG POLG2 POLH POLI POLK POLL POLM POLN POLQ POLR2A POLR2B POLR2C POLR2D POLR2E POLR2F POLR2G POLR2H POLR2I POLR2J POLR2K POLR2L POT1 PPP4C PPP4R1 PPP4R2 PPP4R3B PPP4R4 PPP6C PPP6R1 PPP6R2 PPP6R3 PRKCG PRKDC PRMT6 PRPF19 RAD1 RAD17 RAD18 RAD21 RAD23A RAD23B RAD50 RAD51 RAD51B RAD51C RAD51D RAD52 RAD54B RAD54L RAD9A RAD9B RASSF7 RBBP8 RBX1 RDM1 RECQL RECQL4 RECQL5 REV1 REV3L RFC1 RFC2 RFC3 RFC4 RFC5 RIF1 RMI2 RNF168 RNF4 RNF8 RPA1 RPA2 RPA3 RPA4 RPAIN RPS27L RRM1 RRM2 RRM2B RTEL1 RUVBL1 RUVBL2 SETMAR SETX SFR1 SHPRH SIRT1 SLX1A SLX1B SLX4 SMARCA2 SMARCA4 SMARCA5 SMARCAD1 SMARCAL1 SMARCB1 SMARCC1 SMARCC2 SMARCD1 SMARCE1 SMC1A SMC1B SMC2 SMC3 SMC4 SMC5 SMC6 SMG6 SMUG1 SOD1 SPO11 STAG1 STAG2 STN1 SUMO1 SUMO2 SUMO3 SUMO4 SWI5 TADA3 TCEA1 TDG TDP1 TDP2 TELO2 TEN1 TENT4A TEP1 TERF1 TERF2 TERF2IP TERT TFPT TIMELESS TINF2 TIPIN TNKS TNP1 TONSL TOP1 TOP2A TOP2B TOP3A TOP3B TOPBP1 TP53 TP53BP1 TP73 TREX1 TREX2 TRIM28 TRIP13 TTI1 TTI2 TYMS UBA1 UBA2 UBB UBC UBD UBE2A UBE2B UBE2I UBE2N UBE2NL UBE2T UBE2V1 UBE2V2 UIMC1 UNG UPF1 USP1 UVRAG UVSSA VCP WDR48 WEE1 WRAP53 WRN XAB2 XPA XPC XRCC1 XRCC2 XRCC3 XRCC4 XRCC5 XRCC6 YBX1 ZRANB3 ZSWIM7
Column: NIHMS1541318-supplement-Supplementary_Table_4.xlsx-Gene_Panels-Panel_DNA_repair_genes
Caption: including base excision repair, Fanconi anemia and the p53 pathway (Extended Data Fig. 4a, **Supplementary Table 4**)  Supplementary Table 4Lists of sequenced used for analysis using DNA repair genes and genes that were included for targeted sequencing

Genes (149): ABL1 ACVR1 AIP AKT1 AKT2 AKT3 ALK ARID1A ARID1B ARID2 ATM ATR ATRX BCOR BRAF BRPF1 CCND1 CCND2 CDH1 CDK4 CDK6 CDKN2A CDKN2B CDKN2C CHD7 CHEK2 CIC CREBBP CSF1R CTDNEP1 CTNNB1 DAXX DDR1 DDX3X DGCR8 DICER1 DROSHA EED EGFR EPAS1 EZH2 FBXW7 FGFR1 FGFR2 FGFR3 FGFR4 FLT3 FOXO3 FOXR2 FUBP1 GNA11 GNAQ GNAS GSE1 H2AX H3-3A H3-3B H3C2 H3C3 HDAC2 HNF1A HRAS IDH1 IDH2 IDO2 JAK2 JAK3 KBTBD4 KDM6A KDR KIT KLF4 KMT2C KRAS LDB1 LZTR1 MDM2 MDM4 MEN1 MET MGMT MLH1 MN1 MRE11 MSH2 MSH6 MTOR MYB MYBL1 MYC MYCL MYCN NAB2 NBN NF1 NF2 NOTCH1 NOTCH2 NRAS NTRK2 PALB2 PAX6 PCDH8 PDGFRA PIK3C2B PIK3C2G PIK3CA PIK3CG PIK3R1 PIK3R2 PLCH1 PLXNB1 PMS2 POLD1 POLE PPL PPM1D PRKAR1A PTCH1 PTCH2 PTEN PTPN11 RAF1 RB1 RELA RET SETD2 SF3B1 SH3PXD2A SMARCA2 SMARCA4 SMARCB1 SMARCE1 SMO STAG2 STAT6 SUFU SUZ12 TBR1 TCF4 TERT TP53 TRAF7 TSC1 TSC2 VHL YAP1 ZIC1 ZMYM3
Column: NIHMS1541318-supplement-Supplementary_Table_4.xlsx-Gene_Panels-Panel_Targeted_sequencing

Genes (199): ABCC5 ACSBG2 ADAMTS12 ADGRB1 ADGRV1 AHCTF1 AICDA ALOXE3 ANAPC4 ANKRD11 ANKRD31 AR ARHGAP21 ARHGAP39 ARID3C ARR3 ATP1A1 ATP2B3 ATP8B2 B4GALT5 BEST1 BRD2 BRWD1 C6orf118 CABIN1 CARD11 CBY3 CDH2 CES4A CHRNE CLDN1 CLEC16A CLIP2 CNNM4 COL24A1 COL8A2 CORO1C CSPG4 CTNNB1 CUL5 DCAF8L2 DHH DHX30 DICER1 DNM3 DNPEP DOCK11 DOP1B EEF2 ELAVL4 EPB41L3 EPHA10 EPN1 EYS FAM131A FAM178B FANCD2 FASLG FAT3 FBLN1 FLCN FLVCR2 FMO5 FN1 GALNT14 GBP4 GIGYF2 GIP GPATCH1 GRHL3 GRK4 GZMH HDAC3 HDAC6 HLA-B HLA-DQB1 HLA-DRB5 HOXB1 HRAS IGFN1 IL1R2 INPP4A IRS4 ITGAX IVL IZUMO3 JADE2 KAT8 KCNC3 KCNK4 KIF17 KIT KLB KRT14 KRT32 KRTAP4-5 KSR2 LGR4 LILRA4 LILRB4 LOXL1 LRRC4B LRRD1 MADCAM1 MAP1LC3B2 MAP4K4 MBP MED22 MEX3B MLIP MMP17 MROH2A MUC17 MUC20 MUC5B MYO5B NBEAL1 NCKAP5 NDUFS5 NEK10 NSRP1 ODAD1 OLIG3 OR1A2 OR2A12 OR2W1 OR4A16 OR5T1 OR6B2 PARP4 PARP8 PCBP1 PCDHA12 PCDHA8 PDK3 PLD2 PLK2 PLXNB3 PNKP POSTN PRMT3 PTCH1 QKI RAB9B RASSF5 RBP3 RNFT2 ROBO2 ROR2 ROS1 SACK1C SFI1 SH3GL3 SHCBP1 SIRPA SLC14A1 SLC38A2 SLC6A17 SLK SLTM SMARCAD1 SMG1 SPSB4 SRCAP SUCLA2 TACC2 TAF4 TANC1 TBC1D8 TFPT TKTL2 TLN2 TMEM214 TMEM225 TNC TNRC6A TP53 TP73 TPD52L2 TRMT2A TUSC3 TXNDC5 TYK2 UBXN11 UNC80 VIP VWA8 VWDE WDR81 ZIM3 ZNF133 ZNF205 ZNF219 ZNF366 ZNF446 ZNF517 ZNF518B ZNF575 ZSCAN10
Column: NIHMS1541318-supplement-Supplementary_Table_5.xlsx-Somatic_SNVs_indels_primary-Gene
Caption: sequenced (see methods) 82 tumors, including 16 cases without C19MC amplification and 12 recurrences (**Supplementary Table 5**)  Supplementary Table 5Identified exonic somatic non-synonymous SNVs in primary tumors and relapsed tumors using WGS

Genes (497): ABAT ABCC9 ACSM5 ADAMTS12 ADGRE1 ADRA1B AGBL1 AGBL4 AGTPBP1 AIPL1 AJAP1 AKAP9 AKT1S1 ALG1 ALOXE3 AMN ANK1 ANKRD1 ANKUB1 AOC1 APBB2 APLP2 APOB ARAP1 ARFGAP2 ARFGEF2 ARHGEF10 ARHGEF16 ARMC2 ARR3 ASPRV1 ATP1A1 ATP1A3 ATP1B3 ATP7A ATXN2L AXDND1 B3GAT1 B4GALT2 B4GALT5 BAG6 BCL2L13 BCL9 BCOR BCR BEST1 BMP5 BOD1L1 BPIFA1 BRPF1 BRSK1 BTBD8 BTK BTN3A3 C10orf71 C12orf42 C17orf58 C21orf58 C3 C8orf74 CACNA1B CAD CADM3 CADPS CAMTA1 CBFA2T3 CBLB CBLN2 CBX8 CCDC137 CCDC47 CCDC86 CCNB3 CCNT2 CD163 CD79A CDC14B CDC25A CDC40 CDH8 CDS1 CEACAM18 CEACAM5 CEBPE CELSR2 CELSR3 CEP41 CEP44 CEP72 CERT1 CFAP57 CFAP65 CHD8 CKB CLIC6 CNNM3 CNOT12 CNTNAP1 CNTNAP5 COBL COG1 COL6A1 COP1 COQ3 COX5B CRAMP1 CROCC CRTAC1 CSMD2 CSTF1 CTNNB1 CUBN CYP17A1 DCAF7 DDX60 DGCR8 DGKD DHTKD1 DLEC1 DLGAP4 DMXL1 DNAAF2 DNAAF9 DNAH11 DNAH17 DNAH6 DNAH8 DNAI4 DNHD1 DOCK10 DOK1 DSPP DYNC1I2 DYNC2H1 E4F1 EDC3 EDN2 EFCAB6 EIF3G ELOVL5 ENDOD1 EOMES EPB41L3 EPB41L4B EPHA2 ERICH6B ERV3-1 ESPNL ESRP1 ESS2 EXOSC10 EXT1 F7 FAM131A FAM135A FAM167B FAM178B FAM184B FCRL5 FGD2 FGF17 FGFR3 FREM2 FRMPD2 FSD1 G2E3 GGCX GHDC GLDC GLI2 GLIS1 GOLGA2 GPR135 GPR150 GPR179 GPRASP3 GRAMD1C GRIK2 GRIN2C GRK1 GSDMD GSN GSTA5 GTF2H3 GUCY2D GUCY2F GYS1 GZMH HDAC8 HECA HECTD1 HECTD4 HECW2 HEG1 HELQ HEPACAM HINFP HIPK1 HIVEP3 HOMEZ HPX HSF5 HSPA6 IARS2 IGFALS IGFN1 IKZF5 IRF2BPL IRX3 KCNA10 KCNG4 KCNK7 KDM2A KDM6B KHDC1 KIAA1755 KIAA2013 KIF13B KIF16B KIF17 KIF19 KIF26A KLB KLLN KLRG1 KMT2B KRT18 KRT20 KRT79 KRTAP10-12 KRTAP10-2 LAG3 LAMA3 LHCGR LIN37 LMOD3 LOXHD1 LRBA LRP2 LRRC43 LRRC52 LRRK2 LRTM2 LYPLAL1 MAB21L2 MAP3K10 MAP3K13 MAS1L MATCAP1 MATCAP2 MAZ MB21D2 MBP ME3 MEAK7 MEIOB MICB MINK1 MKNK2 MLH3 MLX MME MMP10 MMS19 MON1A MROH2A MRPL10 MRPL17 MRPL3 MSH2 MSL3 MSLN MTOR MTURN MUC16 MUC4 MUC5B MUC6 MYBPC1 MYH13 MYH14 MYO15A MYO18A MYO3A MYRFL NAALADL1 NBEAL2 NCOA7 NF1 NISCH NKAIN1 NKX6-1 NLRP1 NME9 NMT1 NNAT NPAP1 NPHP4 NPTX2 NR4A2 NRK NSD1 NUP155 NYAP2 OBSCN OR10AD1 OR10G3 OR10R2 OR10X1 OR1I1 OR1N2 OR56A3 OR5H2 OR5M11 OR6C3 OR6C74 OSGIN1 OTOF OTOP2 OXNAD1 P2RY4 P4HA3 PABPC3 PABPC4 PAK5 PANK3 PARP1 PATE4 PCDHB7 PCIF1 PCLO PDE3B PDGFRB PDK2 PDS5A PDZD2 PEX12 PHF10 PHF7 PIGA PLA2G7 PLA2R1 PLCB3 PLCG1 PLXNB2 POLG2 POLQ POMGNT1 PPEF1 PPFIBP1 PPL PPOX PPP1R16B PRDM12 PRG4 PRKD2 PROB1 PROKR1 PRPF4 PRRC2A PSIP1 PTK7 PTPRH PUM3 PVR R3HDM2 R3HDM4 RAB2A RANBP3 RANBP6 RASGRF2 RBMXL3 RBP3 RCN2 REPIN1 RFX3 RFX6 RFX7 RIF1 RMDN1 RMDN2 RNF123 RNF24 ROS1 RSBN1L RTKN RUNX3 RYR2 SASH3 SAXO1 SCAF1 SCN4A SDK2 SEC23B SEC31A SEMA5A SESTD1 SETX SFN SGCB SHOC1 SHOX SIGLEC6 SIPA1L2 SKIC3 SLC23A2 SLC25A1 SLC36A2 SLC38A12 SLC6A5 SLC9C1 SLFN11 SLURP1 SMG8 SNTG2 SOCS5 SOX12 SOX6 SP100 SPATA31F1 SPATA31H1 SPOCK3 SRRM2 ST6GALNAC5 STAC2 STARD9 SUN5 SUSD4 SYNJ2 SYNPO2 SYT13 TALDO1 TBC1D13 TCF4 TEAD2 TECPR2 THAP7 THRAP3 TICAM1 TJP2 TLR4 TMEM139 TMEM174 TMEM63C TMEM9B TNIP1 TNRC18 TOP2B TOX4 TPRG1 TPRX1 TRAF1 TRANK1 TRAPPC10 TRPM3 TRPM7 TTC9 TTN TYROBP UACA UBE3A UBE4A USE1 USP32 UTP25 VASN VCAN VPREB3 VPS13C VPS35 VPS51 VPS54 WDFY3 WDFY4 WDR90 WDR97 WNK2 WNT9A WRAP73 WWC1 ZBP1 ZC3H18 ZDHHC23 ZEB1 ZFHX3 ZNF112 ZNF17 ZNF215 ZNF317 ZNF33B ZNF596 ZNF638 ZNF691 ZNF709 ZNF804A ZNF831 ZNF845
Column: NIHMS1541318-supplement-Supplementary_Table_5.xlsx-Somatic_SNVs_indels_recurrence-Gene

Paper: PMC6908757
